Source: Rummagene, which extracts columns of genes from supplementary tables. Genes are given as human symbols even where the study used another organism, and not in the table's order.

Genes (188): STK11, JMJD1C, MMP14, AKT1, AXL, CDX1, AKR1C2, IL6, ID4, TRIM44, PHGDH, TGFA, ERCC2, FDFT1, TGFBR2, BCL2, PADI4, STMN1, TP53, JAG1, KIF26B, TERT, CCKBR, FASN, TLR9, EGF, IHH, GATA4, IGF1R, NOX5, ETV1, NQO1, LIPH, OGG1, CASP7, CCND1, MDM2, SMAD4, FGFR2, CRTC1, NUDT2, SOD2, BARX1, NQO2, ETV4, MSLN, TYMS, TRIM15, CTHRC1, TAC1, CYP2J2, SNAI2, IGF1, CCN2, STAT3, MAGEA10, MMP3, CLDN3, SMARCA2, GATA6, SOX9, ERBB3, IGFBP7, COL4A1, BNC2, GPX7, RFC3, FOXM1, PCNA, CYP19A1, NELL1, PCDHGC4, TNF, COL4A2, TNFRSF12A, NOTCH1, BRAF, APEX1, CTNNB1, IL10, COL5A2, MAP1LC3B, GRB7, CRNKL1, ASCC1, GPBAR1, LEP, DKK1, GH2, VSIG10L, F2R, SERPINE1, HSPA5, GDF15, ERBB2, PTGER4, PTGER2, YAP1, PTGES, MKI67, DOCK2, CDKN2A, SYNE1, GHRHR, KAT6A, IL2, IL18RAP, SMAD7, FASLG, FRZB, VDR, SKIL, COL1A2, RELA, IL18, PLSCR1, APC, UCP2, SELENBP1, CDX2, TNFRSF10A, DKK3, SIRT2, TIMP3, MGMT, MUC4, TLR4, MUC1, ARHGDIB, SHH, FGF1, MYO9B, ADIPOR2, CD44, CDKN1B, HNF1A, RUNX3, HSP90B1, PPP1R1B, EYA4, NFKBIA, CDH13, FAS, CDH1, PTGS2, RUNX1, IGFBP3, KRAS, LGR5, EGFR, DNMT1, PRSS3, EPAS1, IGF2BP3, BIRC5, NOS2, PPARG, COL6A3, SLC40A1, ESR1, CRP, MLH1, VEGFA, HMGA1, ENG, SOX2, CISH, SPART, TGFB1, RAC1, ANXA6, KLF12, ELMO1, IGFBP2, WT1, MTOR, ARID1A, CCNE1, MTHFR, NR1I2, TNC, RBM38, PKP1, MYC, ICAM1, PIK3CA, MET, SELENOP
Column: bsr20190472_supp1.xlsx-EA_Specific_genes-markerNames

Genes (890): STX6, CD44, BATF2, XRCC6, RASSF8, SKP2, MSH2, MUCL3, IGF2BP2, RPS6KB1, ALDH1A1, RAP1B, XRCC1, ROCK2, VRK1, LIMS1, MBD4, GPR39, RETREG1, TGIF1, PTPN1, HIC1, ANXA1, TNFRSF6B, TP63, EEF2K, RARRES2, PTGES2, TNRC6B, AXIN1, SMURF2, MICA, TGFBI, CCR7, GOLPH3, BMI1, SEMA5A, EGR1, RUNX3, HACD4, GNAI3, ENG, HOXB2, ECT2, NRDC, MED23, SACK1F, KISS1R, UIMC1, AKT1S1, TOM1L1, TNFRSF1B, ATG7, HGF, ETV4, PRDX1, CCL20, SERPINE1, CCL5, F2R, CHN1, ABCC4, TIMP3, PHF2, MAP1LC3A, PIK3C2A, NOTCH3, MMP13, PCBP2, HOXC8, SOX1, CCL4, RASSF1, TK1, IL3, HSPB1, CAPS, RAPGEFL1, PSMD10, CA9, MAGEA11, PTPRC, IRF1, CTBP2, CCDC88A, CTNND1, EHD2, GPX3, MMP3, AJUBA, SSBP2, RECK, DDX46, FAM135B, PLK1, BMP7, SETDB1, ARID1B, FOXA1, KMT5A, CYP2D6, PLA2G2A, H2AX, CXCR4, IL10, CIP2A, RIOX2, USP14, CA12, MAPRE1, PTPRJ, CXCR2, ST14, TNFSF13B, UHRF2, EP300, SIRT6, ALOX5, CADPS, PINK1, RRAD, TRPV6, PECAM1, CD68, SMARCC1, IL37, BSG, DKK1, SDR9C7, MAP3K7, EIF5A2, F2RL1, RND1, MSR1, LATS2, XPA, HAX1, LY6K, TNFRSF10B, TP53, FGF2, STIP1, LAMB3, ZFHX4, UGT2B17, TUG1, KRT14, TCEAL1, ACTN4, PTTG1, MUC13, TDO2, WWOX, IFNG, CLDN7, SYF2, EPHX1, EPB41L3, STMN1, KLF4, NAMPT, CDK8, GSTT2B, EHF, PDPN, TGM3, LTO1, PTPN12, GSTT1, CDC25A, FAT1, NFIA, RNF113A, HIPK2, SFRP1, CDKN1A, ALDH7A1, TPX2, TRIM24, ADAM12, WNT3A, HMGB3, IGHMBP2, PCDH20, TERT, KLRK1, CCN1, CXCL12, PPARG, BRCA1, SRC, SALL4, KDM4C, BRINP1, ADAR, GSK3B, GSTO1, PLEKHA2, S100A3, FGFR1, SKI, BMP6, LRATD2, KCNJ12, MUC20, MCM4, CD47, ABCB1, HOXB7, ITGB1, SATB1, CCND2, WNT2, CDCA7, FRAT1, STAT1, PDIA3, SERPINB5, CTLA4, ISG15, RPSA, LYPD3, BGN, CRP, HSP90AA1, CCL21, HAS1, MGMT, FBXO4, HSPB2, EMP3, S100A4, FASLG, POSTN, SMYD3, MAPK13, CHEK1, TNFRSF1A, AKIP1, EPHA3, RUNX2, DSE, ZNF750, KDM6A, POU3F3, P2RX7, PROM1, SMARCA4, SIRT4, NOS2, LCN2, LRP1B, HDAC4, CTTN, YWHAZ, PLA2G4A, CDKN1B, NEFH, IDO1, PBRM1, PHB1, CMTM3, HMOX1, PSAT1, ANO1, DPP4, MAEL, ESR2, RETN, FAP, NOTCH1, NOTCH2, AMFR, LAMTOR5, CFAP251, CREB1, MAPK1, PABPC1, PBX2, ZNF148, DHRS2, COXFA4L3, GPRIN2, CACNA2D3, RICTOR, HLA-A, HNRNPH1, GRB2, TGFA, SIRT1, LOXL2, MICB, NFKB1, MAP4, SOX17, AGER, SLC23A2, LASP1, GREM1, NGF, PHLPP2, CLU, GLI1, HLA-DQB1, KMT2D, TBL1XR1, BIRC5, GRIN2B, SOX3, NHSL3, TFRC, DENND2D, CDKN2A, CYP1A1, MMP11, TAP2, NFE2L2, IGF2, NGFR, FZD7, AZGP1, TP53BP2, PIM1, CLDN4, CCN2, TNFAIP2, CD40, CREBBP, CREM, MLH1, SELE, VIM, RARB, HMGB1, ZNF382, SOX2, NFIX, CRIPTO, AURKA, ILF2, THBS1, RAD51, NCOA3, PPP1R13B, ACTG2, UCHL5, PRDX6, VWA5A, HSPA1A, DSC2, EPCAM, MSI2, DEPTOR, KRT7, ARHGAP5, CKS2, FOSL1, PTX3, ITGA5, SEMA3B, COL14A1, ARL6IP5, SPINK7, FLNC, PRKCI, HLA-C, FNDC3B, ACE, NCOA5, MASP2, TP53INP1, FOXF2, PTEN, ALDH2, CAV2, ECRG4, XRCC5, EBAG9, EGFR, CYP1B1, UBE2C, DACT2, SFN, ACTB, PEBP1, PIK3CA, NQO1, TGFBR1, CD24, ULBP3, ACTA2, TNF, MMP1, CASP8, TDG, PARD3, AURKB, CHRNA5, FHIT, ECE1, HOXB13, PLCE1, DVL2, KRT18, KISS1, TSPAN15, UPK1A, IRS1, RACK1, MAGEA3, FOXM1, CHI3L1, RASSF10, TWIST1, ANGPTL4, BECN1, MT3, PHLPP1, FUBP1, PIK3R1, MMP12, EGF, FBXL4, DIRAS1, PML, PAK4, CSTA, TSPO, TPM4, RELN, DUSP6, MAGEA9, CD9, MAPK3, DSG3, SPRR3, EPHB4, PTPRO, VTCN1, CYP4F11, DNMT3B, EPHA7, WIF1, PDGFRB, ZNF639, RNF6, KDM1A, DACT1, SP1, PRPF31, FGA, MKRN1, PAX9, PLOD2, ATF4, FSTL1, GPSM1, PHF10, UNG, CCNA2, SLC39A6, RBMS3, BCL2, CEP55, CDCP1, PDCD4, IL6, CD82, IL1A, TCF21, CYP11A1, ESR1, CYP1A2, SIRT3, WRAP53, TGM2, KHSRP, PFN2, APC, CEACAM5, MTDH, YWHAE, PTCH1, DPYD, VSNL1, POLB, YBX1, TAP1, SATB2, MAPK8IP2, NES, HRH4, ITGA6, ZEB1, HDGF, PTK7, PCLO, BHLHE40, CCDC34, MTSS1, TGFBR2, CD274, PPIA, HOXC6, OGG1, GPX2, FBXO32, AQP3, TNFRSF11A, CENPH, FSCN1, UGT2B4, EIF2AK3, G6PD, FGFR2, MMP9, TP73, TYMS, HSPA2, GFUS, CRNN, ERBB2, WASL, FGF3, ADH1B, LGALS9, ASH1L, ARID2, TFF1, MTHFR, CCNE1, PITX1, EPHA2, GSTM1, GRP, FGF12, MET, FLT4, EVPL, PPL, EHMT2, ULK1, MTOR, REV3L, TNC, ATP1B2, LEPR, BAG1, ATM, NR1I2, IL23R, TCF7L2, NKX2-8, BRCA2, CDK14, YAP1, FLOT1, CRABP1, ADH4, NHERF1, SAA1, IFITM3, DEFB4A, CCL2, SUB1, NFATC2, OPRK1, AR, KDM5B, PHLDA3, MT-CO1, SMO, CPT1A, FN1, RASGRP3, CST1, AKT1, ADAM29, PGAM1, SLIT2, FGF4, PTOV1, ZMAT3, PRDM2, GBP1, CENPF, CKLF, C4B, IST1, SMYD2, AGK, PSME2, HNRNPD, PCDH17, PDCD1, FADD, CCT8, COL11A1, FAS, SIGMAR1, PDPK1, CYP2C19, KMT2C, AHR, REPS2, LDHB, CDK6, KPNA2, TAPBP, YY1, ETS1, STC2, ABCC2, TMPRSS11E, NAT1, EVA1A, ADH1C, MAGEA4, OSMR, SMARCA1, MAP3K3, HLA-B, MTA1, DKK3, DNMT1, TRAP1, AJAP1, SMAD2, CDK4, VGLL4, ETV5, SPARC, BIRC2, TAGLN, SPINT2, CD3D, THRB, EZH2, XPC, STAT3, GGCT, KRAS, PTPRS, IL1R1, SOD2, UGT2B7, VAV1, PTK6, KIFC1, GBP2, ADH7, PAK1, CDO1, PCGF2, CDH2, ACTL6B, CDK7, BCL2A1, DFFA, ITGAV, ABCG2, PRSS8, RAP1A, ADIPOQ, SPP1, LOX, KRT8, APOA1, NDRG2, KLF9, HMGA2, TGFB1, FBXO31, ALK, CASP4, CKAP4, ARID1A, EDNRB, CRABP2, MAPK8, DAB2, RTRAF, KDR, BIRC6, PINX1, NOP53, XRCC2, DDX18, ALCAM, ERBB4, SDC2, TFAP2B, MMP2, LAMP3, MEIS1, IQGAP1, HAVCR2, CLPTM1L, KCNJ18, TACR1, RAB25, DNAJB6, SLC52A3, KLK13, SMAD4, IL1B, TIAM1, UCHL1, GNL3, FBXW7, CCN4, CDH1, FXYD5, TKTL1, FAM3C, PTPN9, RBX1, RHOA, KRT19, PLAU, INTS6, TRAF6, PAX2, NAA25, SLC22A17, KRT17, KRT13, HSP90B1, TLR4, IGFBP3, CLDN6, CADM1, PARK7, MTAP, CLDN3, PDGFRA, CASP3, HOPX, TACC3, VEGFA, WNT10A, MSI1, ADAMTS6, CXCL8, APOD, MMP21, ARHGEF4, IL2RA, GDI2, SERPINA4, COL7A1, KPNB1, NANOG, CNR1, HPSE, KIT, MDK, IL7R, ORAI1, ALB, NRG1, STING1, VEGFD, IL17A, MYC, HLA-G, IL6R, EEF2, CCNB1, FEN1, ERCC2, TYMP, FAT2, OTUB1, XIAP, PEX6, HIF1A, FZD2, RAB37, SETD1B, CLDN1, FGF19, CXCL1, CCND1, IL18, PDE4DIP, OPRM1, GPC1, NONO, P2RX2, ODC1, FBLIM1, NECTIN2, CYP2E1, PRMT1, MPC1, GSTP1, RND3, GEMIN4, CHRNE, NMU, NKD2, PTGS2, CDC42, IRF9, TNFAIP3, SIX1, CFL1, THBD, STC1, HLA-DRB1, NRP1, SERPINH1, STOML2, LGALS7, ZNF282, RB1, KL, PKM, CAV1, ERCC5, NME1, IL32, CTNNB1, TMPRSS11A, ABCC1, PIN1, LGALS1, VEGFC, MUC1, MDM4, UHRF1, SMAD3, ELAVL1, EIF4EBP1, SHH, CDC25B, LAP3, LTBP2, EZR, TP53BP1, IGF1R, IL12RB1, AHSG, RPS6, BIN1, CNTN1, HDAC6, KLF6, BRAF, CHKA, MKI67, JUP, PLOD1, NRAS, CALR, POU5F1, ANXA2, MIF, NDRG1, CDKN2B, HSPD1, MMP7, DNMT3A, LGALS3BP, VDR, CCNH, ALOX5AP, IL22RA2, RAF1, HSF1, PTRH2, HTATIP2, NFE2, MAML1, MAPK14, CAPN10, DCN, MACC1, KAT2B, HOXA13, DCC, ALOX12, HOMER3, MDM2, TNK2, MIIP, TRPC6, TRPV2, TOP2A
Column: bsr20190472_supp1.xlsx-ESCC_Specific_genes-markerNames

Genes (139): ENG, TYMS, TNF, PPARG, TP53, PIK3CA, IGF2, CDKN2A, MUC1, NME1, ESR1, NR1I2, GLI1, EPCAM, ARID1A, SHH, CASP8, XIAP, FOXA1, GSTT1, BCL2, CHEK2, TGM2, ABCC3, CCND1, HMGA2, MTHFR, RUNX3, UBE2C, KDR, MLH1, SMAD4, CXCL8, NQO1, EGF, TGFBR2, TERT, MTDH, YAP1, F2R, MKI67, FASLG, MMP3, CTSB, AURKA, CCN2, FOXM1, CLDN3, IL6, VDR, NOS2, CDH1, BAP1, ARID2, PLCE1, VEGFC, RRAD, DKK3, CRP, PROM1, ETV4, TP63, CXCR2, LEP, MDM2, CD44, CA9, ERBB2, STMN1, SMAD7, IGFBP3, PLK1, ABCB1, VEGFA, IL10, IL7R, APC, ERCC2, HMGA1, FAS, PTGS2, CCNE1, TLR4, SIRT2, MET, TGFB1, CDK4, BMI1, LTA4H, NOTCH1, CYP2C8, CTNNB1, DKK1, TAP2, RB1, BIRC5, ROCK2, ADH1C, CAV1, AKT1, TGFA, DNMT1, HSPB1, RARRES2, HSP90B1, SERPINE1, TNC, GPX3, MYC, CD274, STAT3, CDK6, HIF1A, MMP12, TIMP3, IGF1R, MGMT, BRAF, IL18, MTOR, GSTP1, MBD4, FGFR2, MCM7, ESR2, OGG1, INHBA, KRAS, EPHB4, EGFR, SOD2, CTNND1, IRF1, FGF2, CXCR4, PTRH2, CDKN1B, FGFR1, SOX2
Column: bsr20190472_supp1.xlsx-Common_Genes-markerNames

Genes (246): TMPRSS11A, PTCH1, IL1A, ZNF750, ARHGEF4, HOPX, HNRNPD, FZD2, DACT2, PSME2, TP53BP1, SIRT4, CYP2E1, RASSF8, CCDC88A, MUC13, CLPTM1L, KAT2B, TGM3, MMP1, DKK3, ARID2, ETV5, PRDX6, SPINT2, MDK, MMP9, CCL4, ECT2, CD68, HSPA2, IRF9, SERPINH1, CDKN2B, DKK1, HPSE, FOXM1, MEIS1, EPHB4, PDCD4, PPL, HLA-G, UPK1A, PARK7, SPARC, SMAD4, JUP, TGFBI, NMU, F2R, NKD2, MIIP, FSTL1, MKRN1, CYP1A1, SAA1, CRABP2, CDKN2A, RASSF1, DSG3, PCDH17, SP1, KLK13, PLAU, TCF7L2, PDGFRB, CXCR2, TP63, STAT1, FBLIM1, ERCC5, CAV1, EHD2, TFAP2B, PTGS2, DSC2, GSTO1, POSTN, ABCC4, TLR4, RBX1, KLF4, IGF2BP2, ENG, MTSS1, PIM1, NANOG, HOXA13, TNFRSF1B, PTGES2, BGN, TSPO, PTK6, ACTL6B, CHKA, SEMA5A, CSTA, NES, FADD, CLDN4, ADAR, PLOD1, VSNL1, LTO1, HGF, APC, HOXB7, RPS6KB1, CLDN3, EPCAM, WNT2, UCHL5, SMYD3, PAK1, SDR9C7, GNAI3, ODC1, ILF2, AURKA, CA12, ARHGAP5, RND3, TNFRSF10B, GPX2, LGALS1, IGFBP3, PDIA3, KRT8, GFUS, PAX9, RAF1, KRT19, DPP4, NAMPT, TUG1, KRT13, FNDC3B, KRT18, IFITM3, EIF5A2, NOTCH3, DNMT3B, GEMIN4, SPP1, ERCC2, HMOX1, SFRP1, PECAM1, CRNN, CTTN, EP300, XPC, TNFRSF1A, CFAP251, TP53BP2, GPX3, IRF1, FAP, AKT1, LYPD3, CALR, SPINK7, MUCL3, FAT1, PINK1, TWIST1, PRDM2, MMP7, RAB37, TIAM1, CHN1, NME1, ITGA5, UGT2B17, AQP3, SMURF2, ANO1, CFL1, CDC25B, DAB2, ALDH1A1, NFE2L2, ROCK2, SATB2, TDO2, TSPAN15, DUSP6, DDX46, PTPRJ, CPT1A, SMYD2, CACNA2D3, ALOX12, ECE1, CKS2, TRPV2, PROM1, SMARCA4, BRAF, KMT5A, RRAD, FGFR1, PITX1, NECTIN2, RAP1A, NFIA, PTPN1, FLOT1, ITGB1, IL18, RAB25, BIN1, HLA-C, ALDH7A1, FAT2, SMO, TAPBP, IL32, ADH7, LGALS3BP, FXYD5, SERPINE1, IQGAP1, LOXL2, SPRR3, PARD3, TP53INP1, LGALS7, EVPL, SFN, TGM2, MICB, HSP90B1, VGLL4, TAP1, RARRES2, TPX2, MET, SELE, HLA-B, ERBB2, CXCL1, HLA-A, STC1, PRMT1, CYP11A1
Column: bsr20190472_supp1.xlsx-Meta_Analysis-geneName

Paper: PMC6609598
